Paper: PMC6295051 (part 2 of 2)
Source: Rummagene, which extracts columns of genes from supplementary tables. Genes are given as human symbols even where the study used another organism, and not in the table's order.

Column: 13100_2018_138_MOESM4_ESM.xlsx-FCX-C9ALS_vs_sALS-Unnamed_15
Caption: 0.06%, respectively, of a total of 2.12 x 105 TE loci mapped (Additional file **4**)  Table S3. Summary of significant individual DE TE loci in the GSE67196 RNA-Seq dataset. (XLSX 774 kb)
Genes (2080): AACS, AARS1, AARSD1, AASS, ABAT, ABCB9, ABCD4, ABHD12, ABHD17B, ABHD6, ABHD8, ABR, ABTB2, ACIN1, ACOT11, ACOT6, ACOT7, ACOX3, ACSBG1, ACSM6, ACTL6B, ACTN4, ACTRT3, ACYP2, ADA, ADAM10, ADAM20, ADAM23, ADAM32, ADAMTS13, ADAMTS16, ADARB2, ADCK2, ADCY1, ADCY3, ADCYAP1R1, ADD1, ADGB, ADGRB1, ADGRB3, ADRA1A, AEN, AFF3, AFMID, AGAP1, AGAP6, AGPAT5, AGRP, AGTPBP1, AHCYL1, AHI1, AHSA1, AK3, AK5, AK9, AKAIN1, AKAP19, AKAP6, AKAP8, AKAP8L, AKNAD1, AKT2, AKT3, ALB, ALCAM, ALDH1L1, ALDH2, ALDH7A1, AMD1, AMFR, AMN1, AMOTL1, AMZ1, AMZ2, ANAPC10, ANAPC11, ANAPC16, ANAPC4, ANAPC7, ANK2, ANK3, ANKDD1A, ANKH, ANKHD1, ANKIB1, ANKRD10, ANKRD13D, ANKRD16, ANKRD24, ANKRD26, ANKRD28, ANKRD30BL, ANKRD34C, ANKRD36, ANKRD36C, ANKRD42, ANKRD65, ANKRD7, ANKS1B, ANP32A, ANXA3, ANXA6, AP1M1, AP3B2, AP3S1, AP5B1, APBA2, APBA3, APC, APPBP2, APTX, ARAP1, ARAP2, ARF4, ARFGEF1, ARHGAP1, ARHGAP11B, ARHGAP17, ARHGAP32, ARHGAP39, ARHGAP5, ARHGDIA, ARHGEF10, ARHGEF10L, ARHGEF11, ARHGEF12, ARHGEF6, ARHGEF7, ARHGEF9, ARIH1, ARL10, ARL6, ARL9, ARMC1, ARMC3, ARMC6, ARMH4, ARNT2, ARPC2, ARPC4-TTLL3, ARPP21, ARRDC1, ARSA, ASH1L, ASIC2, ASIC4, ASNS, ASPHD1, ASPSCR1, ATAD3A, ATAD3B, ATAD5, ATF7IP2, ATG4C, ATP10A, ATP13A3, ATP1A2, ATP1A3, ATP1B3, ATP2B4, ATP2C1, ATP5F1A, ATP5F1B, ATP5F1C, ATP5MK, ATP5PB, ATP6V0E2, ATP6V1E1, ATP6V1G1, ATP8A1, ATPSCKMT, ATXN1, ATXN3, ATXN7L3B, AVIL, AVL9, B4GALNT4, BABAM2, BAIAP2L2, BANP, BBS7, BCAR1, BCAS3, BCAT2, BCKDHB, BCKDK, BCL2L11, BCL7C, BCR, BEGAIN, BHLHE22, BHLHE40, BICD1, BICRA, BID, BIN1, BLID, BLNK, BLTP1, BLTP3A, BMERB1, BMF, BMPR1A, BOK, BORCS8-MEF2B, BPNT2, BRCA1, BRD8, BRF1, BRI3, BRINP1, BRINP2, BRINP3, BRK1, BRSK1, BRSK2, BTBD2, BTBD8, BTD, C10orf95, C11orf87, C12orf76, C19orf25, C1GALT1, C1RL, C1orf54, C2CD2, C2orf81, C3orf38, C4BPA, C6orf136, C9orf40, CA2, CA4, CAB39L, CABP1, CACNA1A, CACNA1B, CACNA1D, CACNA1E, CACNA2D1, CACNA2D3, CACNB2, CACNG3, CACNG7, CACUL1, CADM1, CADM2, CADPS, CADPS2, CAMK2A, CAMK2B, CAMK2G, CAMKK2, CAMTA1, CAMTA2, CANX, CAPN3, CAPN9, CAPZB, CARS2, CBFA2T2, CBFB, CBLB, CBS, CBX7, CC2D1A, CC2D2A, CCDC136, CCDC144A, CCDC146, CCDC154, CCDC180, CCDC30, CCDC54, CCDC57, CCDC8, CCDC88A, CCDC88B, CCDC91, CCDC92, CCHCR1, CCK, CCNB1IP1, CCND2, CCND3, CCNL2, CCNY, CCSAP, CCSER2, CD200, CD22, CD276, CD46, CD47, CDC16, CDC25B, CDC27, CDC34, CDC42BPA, CDC42BPB, CDC5L, CDC73, CDH12, CDH13, CDH22, CDK14, CDK17, CDK18, CDK5R2, CDKL2, CDKL5, CELF1, CELF2, CELF5, CELF6, CENATAC, CENPC, CENPW, CEP126, CEP164, CEP295, CEP350, CEP43, CEP83, CEP97, CERCAM, CERS4, CES4A, CFAP36, CFAP46, CFL1, CHCHD10, CHCHD5, CHD5, CHFR, CHGA, CHIC1, CHMP3, CHMP6, CHMP7, CHN1, CHP1, CHPT1, CHRAC1, CHST1, CHST6, CIMIP6, CIT, CIZ1, CKLF-CMTM1, CLASP1, CLASP2, CLASRP, CLEC18A, CLIC4, CLIP2, CLIP3, CLK1, CLN5, CLN8, CLSTN1, CLSTN2, CLU, CMIP, CNDP1, CNIH3, CNKSR1, CNKSR2, CNNM1, CNOT11, CNOT12, CNOT6L, CNPY3, CNTFR, CNTN2, CNTN3, CNTNAP1, CNTNAP2, CNTNAP5, COBL, COG1, COG6, COG7, COL5A3, COLQ, COP1, COPA, COPB2, COPE, COPS4, COPS8, COQ4, COQ7, CORO2B, COX16, COX6B1, COX7A1, COX7A2, COX8A, CPAP, CPEB1, CPLX1, CPLX2, CPNE1, CPNE5, CPNE9, CPSF2, CPSF7, CPT1C, CPVL, CRELD1, CRHR1, CRIPT, CRLF1, CRLF3, CRMP1, CRTAC1, CRTC1, CRYBA4, CSAD, CSF1, CSMD1, CSMD3, CSNK1E, CSNK1G2, CSRNP3, CSTPP1, CTBS, CTIF, CTNNA2, CTNNA3, CTNNBL1, CTNND2, CTSA, CTSV, CTTN, CTTNBP2, CUEDC2, CUL1, CUL4A, CUX2, CWC22, CWF19L1, CWF19L2, CXXC4, CYB5R3, CYB5R4, CYP2U1, CYP4Z1, D2HGDH, DAAM2, DAB1, DAGLB, DAPK3, DAZAP1, DBX2, DCAF16, DCAF6, DCLK1, DCLK2, DCLRE1C, DCTN5, DCUN1D2, DCUN1D5, DDAH1, DDHD1, DDRGK1, DDX39B, DDX50, DDX56, DEAF1, DEF8, DEK, DENND3, DENND4C, DESI1, DFFB, DGKG, DHX15, DHX34, DIP2A, DIPK1B, DLG1, DLG2, DLG4, DLGAP1, DLST, DLX6, DMTN, DMXL1, DNAAF10, DNAAF8, DNAH7, DNAI4, DNAJA1, DNAJB2, DNAJB6, DNAJC5, DNAJC6, DNAJC7, DNASE1L1, DNM1, DNM2, DNMT3A, DOCK10, DOCK3, DOCK4, DOCK5, DOCK9, DOK6, DPF1, DPH1, DPH3, DPH7, DPM1, DPP10, DPP6, DPP9, DPY19L1, DPY19L2, DPY30, DPYSL2, DPYSL4, DPYSL5, DR1, DRC8, DRICH1, DSCAML1, DSE, DTNA, DUSP6, DUSP8, DYNC1H1, DYNC1I2, DYNC1LI2, DYNC2H1, DYNC2I1, DYNLL1, DYRK1B, DYSF, DZIP1, DZIP3, ECE1, ECH1, ECPAS, EDIL3, EEF1A2, EEF1D, EEF2K, EEF2KMT, EEIG1, EFCAB12, EFCAB13, EFEMP1, EFR3B, EHBP1, EIF2B1, EIF2B5, EIF2S3, EIF3F, EIF3I, EIF3K, EIF4EBP2, EIPR1, ELAPOR2, ELAVL3, ELOVL1, ELOVL5, ELOVL7, ELP2, ELP3, ELP6, EMID1, EML2, EMX1, ENO1, ENO4, ENPP2, ENPP5, ENSA, ENTREP1, EP400, EPB41L2, EPB41L5, EPHA5, EPHA6, EPHX4, EPS15L1, ERAL1, ERBB4, ERGIC3, ERI3, ERV3-1, ESR1, ETS2, EVA1C, EVI5, EVI5L, EVL, EXD3, EXOC6B, EZR, FA2H, FAAH2, FABP5, FAIM2, FAM120B, FAM13A, FAM13C, FAM153A, FAM163B, FAM171A1, FAM174B, FAM177A1, FAM193A, FAM53C, FAM86B2, FAM90A26, FANCC, FAT3, FBH1, FBRSL1, FBXL16, FBXL18, FBXO10, FBXO25, FBXO4, FBXO42, FBXW5, FBXW7, FCER2, FCHO1, FDFT1, FDPS, FEM1B, FER1L6, FGF12, FGF13, FGF14, FGF17, FGF2, FIP1L1, FKBP1A, FKBP3, FKBP5, FLNB, FLOT1, FLOT2, FLRT2, FLYWCH1, FMNL2, FNBP1, FOXK2, FRG2C, FRMD4A, FRMD4B, FRMD5, FRMD8, FRMPD4, FRRS1L, FSCN1, FSD2, FSHR, FSTL5, FUT2, FUT9, FXR1, FXYD7, FYN, GAB1, GABPB1, GABRB1, GABRB3, GABRG2, GABRG3, GAK, GAL3ST1, GALNT17, GARIN1A, GARNL3, GAS7, GDAP1L1, GDF1, GDI2, GEMIN2, GFPT2, GGA2, GGCT, GGT7, GLRX3, GLS, GLS2, GLUD1, GLUD2, GMDS, GMPR, GNA11, GNAO1, GNB1L, GOLGA3, GOLIM4, GOLM2, GPAT4, GPBAR1, GPBP1, GPCPD1, GPHN, GPHRA, GPI, GPM6B, GPR137, GPR137C, GPR158, GPR162, GPR180, GPRASP1, GPRASP2, GPRASP3, GPRC5B, GPRIN1, GPT2, GRAMD1A, GRAMD2B, GRB10, GRIA4, GRID1, GRID2, GRIK5, GRIN1, GRIN2A, GRIN2C, GRIN3B, GRIP1, GRM3, GSDMB, GSS, GSTM5, GTF2H2, GTF2IRD2, GTPBP10, GUCA1B, GUCY1A1, GXYLT1, GYS1, H2AC18, H2AC6, H2BC11, H2BC18, H2BC5, HABP4, HACD3, HADHB, HAPSTR1, HARS1, HAS1, HAUS1, HCN2, HDAC11, HDAC2, HDAC3, HDAC5, HDAC8, HDAC9, HDDC2, HDGF, HDGFL1, HECW1, HERC1, HERC2, HEXA, HEXB, HEXD, HHATL, HIBCH, HIPK2, HIPK3, HIPK4, HIVEP1, HIVEP3, HLA-DMB, HM13, HMGB1, HNRNPA2B1, HNRNPC, HNRNPH1, HNRNPUL1, HOOK2, HPRT1, HPSE2, HS6ST3, HSD17B12, HSP90AA1, HSP90AB1, HSPA1B, HSPD1, HSPH1, HTR4, HTRA1, HUS1, HVCN1, IAH1, ICA1L, IFFO1, IFNAR2, IFNGR2, IFT172, IFT43, IFT52, IGFL1, IGFL4, IL10RB, IL1RAPL1, IL34, ILKAP, IMPG1, INF2, INKA2, INPP1, INPP4B, INPP5A, INPP5B, INPP5F, INSIG2, INTU, IPPK, IQSEC2, ISG20L2, IST1, ISY1, ITFG2, ITGA3, ITGB1BP1, ITGB3BP, ITM2B, ITM2C, ITPA, ITPK1, ITPKB, ITPKC, IWS1, JAKMIP2, JAM3, JMJD6, JPH3, KANSL1L, KANSL2, KAT8, KAZN, KBTBD3, KCNA2, KCNB1, KCNC3, KCNH7, KCNIP4, KCNJ2, KCNMA1, KCNMB2, KCNQ1, KCNQ2, KCTD17, KCTD7, KDM4B, KDM5A, KEAP1, KHDC1, KHDRBS2, KIAA0753, KIAA0930, KIAA1549, KIF13A, KIF1A, KIF1B, KIF3C, KIF5C, KIF9, KIRREL3, KLB, KLC2, KLF15, KLHL23, KLHL24, KLHL32, KMT2A, KMT2E, KNDC1, KRTAP5-1, KSR1, L3MBTL4, LAMP2, LANCL1, LARGE1, LARS1, LCA5, LCMT1, LCORL, LDB2, LENG8, LGALS9B, LGALSL, LGI3, LHFPL4, LHFPL6, LHX2, LHX4, LIMCH1, LIN52, LIPA, LIPI, LMAN2, LMTK1, LMTK3, LOXHD1, LPIN1, LRFN2, LRFN3, LRFN5, LRIG2, LRP1B, LRP2BP, LRP4, LRP8, LRRC23, LRRC3, LRRC37A2, LRRC37A3, LRRC37B, LRRC39, LRRC47, LRRC4B, LRRC8B, LRRFIP2, LRRK1, LRRTM4, LRSAM1, LSAMP, LSM14A, LSM6, LSM7, LSM8, LSMEM2, LSS, LTA, LTAP1, LTBP4, LTO1, LUC7L, LY6E, LYPLAL1, LYZL4, MACF1, MACO1, MACROH2A2, MADD, MAGI1, MAGI2, MAGI3, MALSU1, MAML1, MAMLD1, MAN1C1, MAN2A1, MAN2A2, MAN2B1, MANEA, MAP1S, MAP2, MAP2K2, MAP3K5, MAP3K9, MAP4K4, MAP6, MAP6D1, MAP7, MAP7D1, MAPK10, MAPK1IP1L, MAPK8, MAPK8IP2, MAPK9, MAPKBP1, MAPRE2, MAPT, MARK1, MARK3, MATR3, MAVS, MBD3, MBD5, MBIP, MBNL2, MC2R, MCCC1, MCF2L, MCL1, MCMDC2, MCRIP1, MCTP2, MDGA2, ME1, ME2, ME3, MECR, MED16, MED25, MEF2C, MEGF10, MEGF9, MEIS3, MELTF, MERTK, METTL14, METTL25B, METTL2B, MFAP3L, MFSD12, MFSD6, MGAT3, MGAT5B, MGRN1, MGST3, MIB1, MICA, MICALL2, MICOS10-NBL1, MID2, MKLN1, MKNK2, MKRN2OS, MLH3, MLLT10, MLXIPL, MMD2, MMGT1, MMP16, MMP17, MN1, MOB2, MOG, MON1B, MON2, MORC2, MORF4L2, MORN1, MPC1, MPHOSPH8, MPHOSPH9, MPND, MPP2, MPRIP, MPV17, MPV17L, MRFAP1L1, MRPL15, MRPL20, MRPL46, MRPL52, MRPS30, MRPS5, MRPS9, MRTFA, MRTFB, MSRA, MSTO1, MT3, MTA1, MTCH1, MTFMT, MTFR1, MTRF1, MTRF1L, MTSS2, MTURN, MTUS1, MTX2, MUC20, MYCBP, MYL10, MYL2, MYO5A, MYO6, MYO9A, MYO9B, MYT1L, MZT2A, N4BP2L1, N4BP2L2, NAA11, NAA35, NAA38, NAA50, NAALAD2, NAGPA, NAP1L4, NAPA, NAPB, NAPEPLD, NAPG, NARF, NAV2, NAV3, NBEA, NBPF1, NBR1, NCAM2, NCOR1, NCOR2, NDFIP1, NDOR1, NDRG1, NDUFA13, NDUFA3, NDUFA8, NDUFB2, NDUFB4, NDUFB6, NDUFB7, NDUFS5, NDUFS7, NDUFV3, NECAB1, NECAP2, NECTIN3, NEIL2, NEK1, NEK10, NELFA, NELL2, NEO1, NEURL1, NFASC, NFAT5, NFATC1, NFIA, NFIC, NFIX, NFKBIZ, NFS1, NGEF, NICOL1, NINL, NIPA1, NIPSNAP3B, NISCH, NKAIN3, NKAPL, NKTR, NKX2-2, NLGN1, NLGN3, NMUR2, NOL4L, NOP58, NOXA1, NPAS3, NPAT, NPC1L1, NPDC1, NPIPB4, NPIPB5, NPIPB9, NPLOC4, NPRL3, NQO2, NR2F1, NR2F6, NR3C2, NR4A2, NRDC, NRF1, NRG3, NRIP1, NRXN1, NRXN2, NRXN3, NSF, NSMCE4A, NSUN6, NTM, NTMT1, NTRK2, NTSR2, NUCB1, NUDC, NUMB, NUP50, NUP93, NUTM2A, NUTM2B, NXN, OAS3, OBSL1, OCIAD1, ODF2L, OGA, OGDHL, OGFRL1, OLFM2, OPCML, OPHN1, OPN1SW, OR4C13, ORC4, OSBP2, OSBPL1A, OSBPL6, OSCP1, OTOA, OXR1, P2RX6, P2RX7, P2RY1, P4HA2, PABPC1, PABPC4, PACRG, PACS1, PACS2, PAFAH1B1, PAK3, PALM, PAM16, PANX1, PANX2, PAQR8, PBXIP1, PCBP1, PCBP4, PCDH9, PCF11, PCGF3, PCID2, PCLO, PCM1, PCNX2, PCSK2, PDAP1, PDC, PDCD10, PDE3A, PDE3B, PDE4B, PDE4D, PDE4DIP, PDE5A, PDE8A, PDHA1, PDK2, PDK3, PDK4, PDS5A, PDXDC1, PDXK, PELI3, PER3, PEX13, PEX16, PEX5L, PFKM, PFKP, PGAP2, PGAP3, PGBD4, PGBD5, PGCKA1, PGLS, PGLYRP1, PGPEP1, PHACTR1, PHACTR3, PHF20L1, PHIP, PHYHD1, PHYHIPL, PHYKPL, PI4KA, PIAS1, PIAS4, PICALM, PIGG, PIGQ, PIGT, PIGU, PIK3CB, PIKFYVE, PILRA, PILRB, PIP5K1C, PITPNC1, PKD1, PKNOX1, PKP4, PLA2G4C, PLCG1, PLD3, PLEKHA1, PLEKHA5, PLEKHA6, PLEKHH1, PLIN5, PLOD1, PLOD3, PLPP3, PLPP7, PLTP, PLXNA1, PLXNA2, PML, PMPCB, PMS1, PNMA8A, PNPLA4, PNPLA7, PNRC1, POGZ, POLD4, POLR2F, POLR2J3, POM121, POR, POT1, POTEC, PPA2, PPARD, PPFIA1, PPFIA3, PPIAL4G, PPIB, PPIH, PPIL4, PPM1A, PPM1B, PPP1CB, PPP1R14C, PPP1R15B, PPP1R16B, PPP1R21, PPP2R1A, PPP2R2A, PPP2R2B, PPP2R2C, PPP2R2D, PPP3CA, PPP4C, PPP5C, PPP6R2, PREP, PREX1, PRICKLE2, PRKAG2, PRKAR1B, PRKCA, PRKCZ, PRKRIP1, PRL, PRMT1, PRMT8, PRODH, PROX2, PRPF19, PRPF3, PRPF40B, PRR23D1, PRR4, PRSS55, PRTFDC1, PSD, PSMB5, PSMD4, PSMD7, PSME3IP1, PTCD1, PTCD2, PTCD3, PTDSS2, PTGES3, PTK2, PTK6, PTOV1, PTPRA, PTPRD, PTPRN2, PTPRS, PUS1, PWP1, PXDNL, PXK, PYGB, QDPR, QRICH2, QTGAL, QTRT1, R3HDM1, R3HDM4, RAB11B, RAB11FIP3, RAB28, RAB2A, RAB3GAP1, RAB40AL, RAB40B, RAB40C, RAB6C, RABEP1, RABGAP1L, RABL2A, RAD21L1, RAD50, RAI1, RALY, RAMP1, RANBP2, RANGAP1, RAPGEF3, RAPGEF4, RAPGEFL1, RASA1, RASA4B, RAVER1, RB1, RB1CC1, RBBP4, RBBP6, RBCK1, RBFOX3, RBM14, RBM14-RBM4, RBM17, RBM19, RBM28, RBM33, RBM39, RBM5, RBMX, RCC1, REEP2, REEP3, RFTN2, RFX2, RFX7, RGS12, RGS3, RGS7, RHBDD3, RHBDL2, RHOB, RHOBTB3, RHOF, RIF1, RIMS2, RIMS3, RIPK2, RIPOR1, RIPPLY3, RMND1, RNASEH1, RNASEH2C, RNASET2, RND1, RNF10, RNF112, RNF130, RNF144A, RNF149, RNF212, RNF220, RNF8, RNPC3, ROBO2, ROCK2, RORA, RPAIN, RPF1, RPL21, RPL27, RPL27A, RPL35, RPL38, RPL9, RPS14, RPS19, RPS3, RPS6KA2, RPS6KA5, RPS6KA6, RRP1, RSAD1, RSAD2, RSPO3, RTL1, RTN3, RUFY2, RUFY3, RXRA, RYK, S1PR1, S1PR3, S1PR5, SAFB2, SAMD4A, SAMD4B, SAMTOR, SANBR, SART1, SASH1, SAYSD1, SBSPON, SCAMP5, SCAPER, SCARA3, SCARB1, SCD, SCFD2, SCIMP, SCMH1, SCN1A, SCN3A, SCN3B, SCRG1, SDR42E2, SEC13, SEC14L1, SEC14L5, SEC16B, SEC23B, SEC24B, SEC31A, SEC61A2, SEC61G, SELENON, SELENOO, SELENOW, SEMA3D, SEMA4B, SEMA6C, SERGEF, SERHL2, SERINC1, SERPINB6, SERPING1, SERPINH1, SERPINI1, SETDB2, SF3B4, SFSWAP, SFT2D1, SFTPA2, SFXN4, SFXN5, SGCG, SGIP1, SGSM1, SGTA, SGTB, SH3PXD2A, SHANK1, SHC2, SHISA9, SHOC2, SHTN1, SIK3, SIKE1, SIPA1L1, SIRPA, SIRT2, SIRT3, SIRT6, SLAIN1, SLC12A3, SLC13A4, SLC17A5, SLC17A7, SLC20A2, SLC22A23, SLC22A5, SLC24A2, SLC25A12, SLC25A16, SLC25A25, SLC25A27, SLC25A29, SLC25A30, SLC25A32, SLC25A42, SLC25A46, SLC26A11, SLC26A4, SLC27A1, SLC27A4, SLC2A10, SLC2A12, SLC35B3, SLC35E4, SLC36A1, SLC37A3, SLC38A6, SLC39A11, SLC3A2, SLC41A3, SLC43A2, SLC44A1, SLC47A1, SLC49A4, SLC4A10, SLC4A8, SLC5A4, SLC6A1, SLC6A11, SLC6A7, SLC8A1, SLC9A7, SLCO1C1, SLCO3A1, SLIRP, SLIT1, SLITRK1, SLITRK5, SLX4, SMAD4, SMAD9, SMAP1, SMARCA4, SMARCB1, SMC1A, SMC6, SMG9, SMIM12, SMN2, SMYD2, SMYD3, SNAI3, SNAP23, SNAP91, SNED1, SNRNP35, SNRNP70, SNRPA1, SNTA1, SNTG1, SNX14, SNX20, SNX21, SNX29, SNX3, SOD1, SORBS1, SORT1, SOWAHB, SOX12, SOX5, SPAM1, SPARCL1, SPART, SPATA22, SPATA6, SPATC1L, SPATS2, SPCS2, SPDYE1, SPDYE3, SPECC1, SPECC1L, SPG11, SPIN4, SPINDOC, SPIRE2, SPMIP6, SPNS1, SPOCK1, SPOCK2, SPPL3, SPRED2, SPTAN1, SPTBN4, SQSTM1, SRP14, SRPRB, SRRM3, SRSF4, SSBP1, SSBP3, SSH3, ST3GAL5, ST6GALNAC3, ST6GALNAC5, ST8SIA5, STAG3, STARD13, STARD3, STARD7, STAT3, STAU2, STIP1, STK32C, STK35, STMN3, STRBP, STRC, STX4, STXBP1, STXBP3, STXBP5, STXBP5L, STYXL1, SUN1, SUN2, SURF4, SUV39H2, SVIL, SYDE2, SYMPK, SYN3, SYNE1, SYNPR, SYT1, SYT16, SYT7, SZT2, TAB1, TAC4, TAFA5, TALDO1, TANC2, TANGO2, TAOK3, TAPBP, TAPT1, TARBP1, TARS3, TATDN3, TBC1D10B, TBC1D13, TBC1D17, TBCB, TBCK, TBPL2, TCF20, TCF25, TCFL5, TCN2, TEAD1, TECPR2, TECRL, TENM2, TEPSIN, TERF1, TESK2, TET3, TEX14, TEX22, TFCP2, TFDP2, TFE3, TGFBR3L, THOP1, THRA, THUMPD3, TIGD4, TIMM29, TIMM44, TIMM9, TJP1, TJP2, TJP3, TKT, TLCD4-RWDD3, TLK1, TM7SF3, TM9SF4, TMCC2, TMCO1, TMED8, TMEFF2, TMEM106A, TMEM120B, TMEM132C, TMEM132D, TMEM138, TMEM144, TMEM145, TMEM14B, TMEM14C, TMEM161A, TMEM165, TMEM178A, TMEM178B, TMEM232, TMEM233, TMEM235, TMEM240, TMEM242, TMEM250, TMEM268, TMEM38A, TMEM39B, TMEM43, TMEM44, TMEM59, TMEM63A, TMEM63B, TMEM63C, TMEM9, TMEM98, TMEM9B, TMOD1, TMPRSS11F, TMTC2, TNK2, TNRC18, TNRC6A, TNS2, TOB2, TOM1, TOM1L2, TOPAZ1, TOR1AIP2, TP53, TPCN2, TPM3, TPP2, TPRA1, TPRG1L, TPST1, TPT1, TRA2A, TRAF2, TRAF6, TRAM1, TRAM1L1, TRAPPC10, TRAPPC5, TRAPPC6B, TRAPPC9, TRARG1, TRHDE, TRIM13, TRIM26, TRIM27, TRIM4, TRIM43, TRIM56, TRIM62, TRIM8, TRIM9, TRIML1, TRIO, TRNAU1AP, TRPM2, TRPM3, TRUB1, TSC1, TSC22D4, TSHR, TSLIG1, TSNARE1, TSPAN15, TSPAN5, TSPEAR, TSPOAP1, TSPYL2, TTBK2, TTC1, TTC19, TTC28, TTC3, TTC39B, TTC39C, TTC5, TTC9C, TTLL7, TTYH1, TTYH3, TUBA8, TUBB4A, TUBG2, TXN2, TXNL4A, TYW1, TYW3, U2AF2, UBA1, UBA3, UBAC1, UBALD1, UBAP1, UBAP1L, UBE2B, UBE2D3, UBE2D4, UBE3A, UBE4B, UBR2, UBR5, UCHL1, UGDH, UGGT2, UGT8, ULK1, UNC13C, UNC79, UNKL, UPF3A, UPK3B, UPRT, UQCRB, UQCRFS1, UQCRH, URGCP-MRPS24, USP22, USP25, USP33, USP34, USP45, USP46, USP47, USP48, UVRAG, VARS2, VDAC3, VEZT, VGLL4, VHL, VPREB1, VPS13C, VPS37B, VPS9D1, VSTM2A, VSTM2B, VWA8, WARS2, WASF1, WBP2NL, WBP4, WDPCP, WDR11, WDR37, WDR59, WDR70, WDR73, WDR88, WDSUB1, WHRN, WIPF2, WRNIP1, WSB1, WSCD1, WWOX, XIRP2, XPNPEP1, XPNPEP3, XPO1, XRCC5, XRN2, XYLT2, YAE1, YARS1, YJEFN3, YJU2B, YLPM1, YME1L1, YPEL2, YTHDC2, YTHDF1, YWHAZ, ZBED4, ZBTB1, ZBTB14, ZBTB35, ZBTB46, ZBTB47, ZBTB7A, ZBTB7B, ZC3H15, ZC3HAV1L, ZC4H2, ZCCHC12, ZCCHC13, ZCCHC14, ZCCHC7, ZCCHC9, ZDHHC11, ZDHHC18, ZDHHC20, ZDHHC21, ZDHHC7, ZDHHC8, ZER1, ZFAND2A, ZFHX2, ZFP14, ZFP2, ZFP69B, ZFP90, ZFPM1, ZFR2, ZFYVE21, ZFYVE27, ZFYVE28, ZFYVE9, ZHX2, ZKSCAN2, ZKSCAN8, ZMIZ1, ZMYM1, ZMYM2, ZNF112, ZNF117, ZNF138, ZNF141, ZNF18, ZNF207, ZNF25, ZNF251, ZNF254, ZNF273, ZNF280D, ZNF302, ZNF333, ZNF337, ZNF33A, ZNF345, ZNF346, ZNF37A, ZNF418, ZNF439, ZNF444, ZNF460, ZNF483, ZNF493, ZNF496, ZNF506, ZNF510, ZNF511, ZNF519, ZNF529, ZNF540, ZNF543, ZNF544, ZNF546, ZNF562, ZNF563, ZNF565, ZNF580, ZNF586, ZNF614, ZNF615, ZNF616, ZNF623, ZNF626, ZNF638, ZNF667, ZNF668, ZNF678, ZNF680, ZNF692, ZNF701, ZNF706, ZNF721, ZNF732, ZNF746, ZNF765, ZNF773, ZNF789, ZNF790, ZNF813, ZNF814, ZNF83, ZNF839, ZNF843, ZNF846, ZNF862, ZNF91, ZNF92, ZNF98, ZNG1E, ZSCAN20, ZSCAN31, ZSWIM6, ZSWIM8, ZXDC
